Source: Rummagene, which extracts columns of genes from supplementary tables. Genes are given as human symbols even where the study used another organism, and not in the table's order.

Genes (10): FOXC1, TAC1, KAT2B, FGF1, PTGS2, TAGLN, MYOG, CDH13, STMN2, HDAC9
Column: 11033_2021_Article_6783.nxml--Gene_name
Caption: The Cystoscope software was used to visualize the PPI network. As shown in Fig. **2**  Top 10 genes that evaluated by betweenness, BottleNeck, Closeness, Clustering coefficient, Degree, DMNC, EcCentricity, EPC, MCC, MNC, Radiality and Stress centrality respectively in the protein–protein interaction networkPTGS2HDAC9TAC1FGF1FOXC1STMN2KAT2BCDH13TAGLNAGTR1

Genes (6): NRG3, FPR3, GPR183, CHST2, CCL7, SEMA3E
Column: 11033_2021_Article_6783.nxml--MNC_Radiality_and_stress_centrality_respectively_in_the_protein_protein_interaction_network

Genes (10): CCN4, GPR65, ANGPTL1, SEMA3E, TRIM9, AK5, CASQ1, RGS7, NRG3, GPR183
Column: 11033_2021_Article_6783.nxml--Stress_centrality

Genes (10): PTGS2, CHGB, THBS2, SLC32A1, RGS7, FGF1, IGFBP7, NRG3, STMN2, TAC1
Column: 11033_2021_Article_6783.nxml--Unnamed_6

Genes (10): PTGS2, TAGLN, STMN2, CDH13, TAC1, SLC32A1, FGF1, AGTR1, MYOG, KAT2B
Column: 11033_2021_Article_6783.nxml--Unnamed_8

Genes (10): FGF1, STMN2, HDAC9, FOXC1, CDH13, KAT2B, AGTR1, TAC1, PTGS2, TAGLN
Column: 11033_2021_Article_6783.nxml--Unnamed_10

Paper: PMC8604885
